Paper: PMC12335816 (part 12 of 13)
Source: Rummagene, which extracts columns of genes from supplementary tables. Genes are given as human symbols even where the study used another organism, and not in the table's order.

Column: NIHMS2099510-supplement-4.xlsx-Correlation_AD_traits-Unnamed_11
Genes (2124): GHR, TIMELESS, OLIG1, PHETA1, IGIP, ZNF480, FNIP1, TCP11L2, CENPL, SSH1, DGKG, SAYSD1, MTFR1, COL21A1, POLD1, ZNF704, SPAG5, CHST11, CCDC6, AQP6, MBTD1, GPR37, GBA2, SLC39A11, RHOQ, FOXD4, RNASEH2C, PDE4D, ANXA5, ING1, CARHSP1, EZR, KCNJ16, OSTM1, TP53INP1, KCNE4, GPSM2, ARMH3, ZNF146, ZNF621, HS3ST4, SLC43A3, OLIG2, ESYT3, POU3F3, TIGD5, MTMR12, RNF227, TAB2, CEP97, TTC31, RNF7, FMNL2, POSTN, GIMAP4, ACAN, C2orf42, SOCS4, ISOC1, ZNHIT6, BTG1, LPCAT2, GABRQ, STAT5B, PDZD8, ERBIN, CSRNP1, C1orf174, XKR9, PRDM10, DHX32, USP53, MSH6, PPP1CB, PREX1, ZHX1, KAT6B, MTRES1, S100A6, KIF1C, GID4, SNRNP48, ZBTB1, AJUBA, CIPC, PIK3R2, ENO3, TMPRSS5, TASOR, FOXC1, MLLT3, UBE2R2, CPQ, ZNF582, SETD1A, ADORA1, ARID4A, TMCC2, PPP1R3G, DUSP19, PELI2, PCNA, PPP1R10, NIPA1, A2ML1, SPTSSA, IL27RA, PLCL1, CTNNA1, PNRC1, PPP1R15B, XRN2, KCNJ9, HPGD, ZNF641, NKX6-2, NHLH2, ZNF740, IRF2, MIER1, NR3C1, MYRIP, FZD7, CLEC2B, MEPCE, CNTLN, ZSCAN21, OR7C1, VASP, RAF1, APOBR, CMTM4, NRIP2, IST1, IKZF5, ZBTB12, BKGD, ITGA8, MTF1, AP4E1, WFDC1, MREG, MICALL1, H2AZ1, JAKMIP3, NFATC4, GOLGB1, P2RX7, AKTIP, LSP1, ZBTB6, CCDC9B, PNRC2, CEMIP2, TRAM1, PLXNB1, HELLS, RSBN1L, ZNF22, KMT2C, GDF11, UNC119B, KCNJ6, NEDD1, FAT1, HEXIM1, OTULINL, CLN8, OPTN, NRAP, MTRF1L, MSRA, MAN2A1, ZBTB7B, TRIP11, ANO6, ZIC5, LRRN1, ERMAP, TRAPPC8, TMT1B, IRAK2, GALM, ZNF583, RTL8B, HLF, SGF29, BLTP2, CENPS, KHNYN, ZMYND10, TMEM229A, GNGT2, SENP3, SLC61A1, CAPN2, RGCC, ARL10, AR, SLC4A2, SGPL1, APC, GPAT4, BACH1, CNMD, ZNF664, MYH7, ECT2, PRPF40A, IKBIP, TIAL1, GNMT, TNPO1, JAKMIP2, TNFAIP6, PDGFC, MVB12B, INPP4B, ZNF761, ZNF821, RHOT1, COL27A1, KDF1, EDA, REV3L, CEP19, PCSK6, SRGN, C1orf56, HAUS1, FAM124A, PCYT1A, RAB8B, ZNF384, SLC35F1, BNC2, COL11A1, SLC7A7, ATIC, TMX1, ZNF547, ACTL6A, FUNDC2, ST8SIA1, SYT6, PIGX, CCDC102A, MOSPD1, ATP11B, TRIM5, PELI1, RPRD1A, NEFH, CREM, MOB3C, NCAPG2, ZBTB38, SP3, CYSTM1, FBXW11, CYB561A3, TRIM13, ZNF189, GPR160, TSPAN1, CALML4, DTX1, TCEA1, PPP1R3B, CYP2S1, MOSMO, MRPS6, ITGB1, RIPOR3, ZBTB47, YAP1, LPIN1, RYBP, KLF3, KCNJ10, EXD2, DOCK1, INSR, CNOT2, CLIP2, SOX21, ZCCHC18, SREK1, THUMPD1, PANK2, WDR49, GPR108, HS3ST1, PHYHD1, PGPEP1, NPNT, GSN, LIMCH1, MT1F, PDP2, TAF5L, SEC24B, RNF24, PALS2, CRKL, ZNF250, SLC25A53, GPBP1L1, CERS2, TENT5B, TNRC6B, SYDE1, GRAMD1C, NFATC2, GSPT1, E2F6, NADK2, ZNF45, UBXN2B, MYOT, KCTD9, NGLY1, DCAF12, CAAP1, ZBTB7C, RAB29, BRD7, TRAPPC10, TMEM102, ERGIC1, ZMPSTE24, TAF6L, PLXDC2, ZZZ3, KIF13B, NKX1-2, ANKRD18A, HP1BP3, EVI2A, PAFAH1B2, ZFX, TRIM24, SMC5, SGK1, MAF, BAZ1A, PATL1, PLEKHB1, ZBTB42, NANOS1, AHR, SOX10, CDC42BPA, ART3, NEBL, SLC15A4, KDM1B, PPP1R9A, DIMT1, ZNF420, FER, CDS2, ARSK, STK4, CDK13, DIO3, SCRN1, SLCO3A1, CPSF2, FDFT1, MARCHF8, MMP2, TJP2, SIRT4, CCNG1, C15orf61, TLR5, RAPGEF1, MSL3, RBMS2, FOXD1, SAMD8, PALM3, WAC, AKAP8, MCM8, NFKBIB, DUSP16, POLDIP3, MINDY1, LAG3, RESF1, RACGAP1, DUSP10, SOCS2, ZNF799, MID1IP1, RPS6KA5, ABCA6, PRPF38B, CDH2, ATF7-NPFF, SPECC1L, CDC25A, ZNF385A, LDAF1, SPOCK3, IKZF1, SKA2, PRP4K, ZNF181, TBC1D14, PRDM4, DNAH11, ZNF486, THSD1, IRS2, EFCAB5, SPOP, BRWD3, MOB1A, SMPDL3A, CHCHD4, SP4, NR2C2, POU3F4, PDSS2, MAF1, MSL1, ATG4C, NYNRIN, SINHCAF, EMX2, CYLD, DYNC1LI2, LTBP1, ZNF234, KDM6A, CCDC160, PKD2, OTUD1, TBX6, INTS13, TSPAN19, VPS54, GCK, KLHL5, GORASP2, ZNF281, TSC22D3, VANGL2, NF2, AHNAK, PRKAB2, PRXL2C, MSR1, OPRK1, IRS1, AZGP1, NIN, HYLS1, MED1, PIRT, RHOJ, RCAN1, RFC1, EDIL3, ZNF148, KIF4A, SMARCAD1, ZNF112, GLIPR1, BLOC1S5, CAMK2G, HSPA2, WWC3, ZNF613, CLP1, RABGGTA, RTL9, FOXN2, PPM1N, COL8A2, RORA, LRATD2, ARHGAP9, MPDU1, LRRFIP2, CLDND1, SNN, COLGALT1, HDAC4, OGFRL1, ARG2, STRADB, CLOCK, NIPBL, STX6, ADAM33, SPN, ESAM, SMARCC1, GEMIN6, FBXL4, MCUR1, GYPC, YY1AP1, GJA1, RAPGEF5, RND2, NFIA, DCAF10, SMG5, DYRK1A, MTMR3, PAF1, TSPAN12, KLF15, TLCD2, FZD1, GGPS1, ARHGAP28, MAP3K2, MTSS1, PURA, TBC1D20, DNAJC2, AKAP19, FBL, JADE3, LCOR, EVA1B, CSF1, PYGM, HMG20B, CSPP1, SYNJ2, SMOX, PPP6R3, FNTB, PRELP, SFT2D2, ARHGEF12, CGGBP1, DRD1, KIF13A, TMEM119, USP54, ZNF175, GORAB, GOLM1, ADAM10, TMEM26, AIF1L, VIL1, DNAI4, MTIF2, TCEAL9, ZNF813, NKX2-2, LOC122455342, GPRC5B, RNF146, PTPN13, RAI14, ZNF24, ST18, ZNF37A, INTS12, HNRNPAB, FEM1C, MRPL49, NBPF1, MOB3B, SQLE, SOX2, ANKRD12, ZEB1, SNAI2, TLN1, STAG1, CLEC5A, PAXBP1, STARD10, PLEKHF1, ALDOB, ZNF609, TSPAN6, TMED1, POLN, TNKS, USP34, PCDHB9, ZNF32, PPP1CC, WDR5B, LTBP2, BEND7, MCM7, KIF5B, MCPH1, PROC, TEX2, GCC1, LDHAL6A, ELK1, FOXG1, FAM13B, POLA2, DDB2, RABIF, DIPK2A, ACTMAP, FOXM1, TANC1, DCAF17, KANSL1L, PRXL2A, PPP1R16B, ELK4, ABL2, GCHFR, DDX23, ZNF853, LIN7C, IRF2BPL, ZNF219, DDX20, THOC2, GKAP1, ZNFX1, MTTP, CALD1, ANXA9, INO80, SLC39A12, TBXA2R, IGFBP5, TMC8, CCDC138, AK9, SOX1, CHRM5, SOX12, DDX39A, NEO1, SAP30L, VPS37D, YY1, NCOA3, STAU1, BAG1, GFOD1, COL1A2, MAP7, LMO3, LUM, FLT3LG, DDX3X, FAM107B, S100A4, ZNF438, ERF, AKR1C1, HK2, UGT8, BTD, RNF216, NXT2, FEM1A, FRYL, KDM3A, TGFB2, PAXIP1, SLC25A48, IL2RG, GIPC3, SUZ12, IL15, INTS6, HBP1, C8orf82, HAUS8, GTF3C6, PDE4DIP, AKR1C2, CBX5, BROX, RANBP3L, LACTB, HSF2, DEGS1, HECA, RSRC2, ZNF69, CHN2, HSPB2, CCDC69, TRIO, ZFR, FBXL3, UBXN7, IPO9, VAT1, HIP1, INTS7, SAP30, PECAM1, ARHGEF37, CCDC107, TRARG1, DLG1, ABHD17B, HIGD2A, EEF1AKMT3, MRAS, WDR20, SP1, SMARCD3, TFDP1, NR6A1, SENP1, INPP5D, ZNF326, CREBBP, PRKD3, GLUL, GIMAP6, TGFB1, PDE1C, ZFP36L1, SNX27, VAV3, BUB3, NSMCE4A, PTPN12, CEP120, KCTD18, MTRFR, CDC26, MMS22L, HAUS4, SLC6A12, RFX7, PCGF5, CNKSR3, AIFM3, MCF2L2, FEZ1, ARRDC2, SLC10A5, HNMT, ZNF879, ZNF511, DENND5A, CDH19, TMEM243, METTL14, KCNMB4, THTPA, ABHD12B, RPS6KA1, SLC25A44, ANGEL2, ZNF317, MAN2A2, IGSF11, NARS2, WFS1, CHRAC1, CHEK1, BTBD6, ZNF30, ZNF43, UBTD2, TMEM255A, ASB1, FANCC, CTCF, ARFGAP3, TWNK, CRYBG3, SALL3, NWD1, GAS1, ZC3H11A, GIMAP5, SOX5, ID2, MAN2B1, SLC47A1, B3GNT2, C7orf25, ZCCHC8, CNIH4, PTCHD1, SNAP23, LY6G5C, PARP1, SIGLEC1, NFYB, NR2F1, HSBP1L1, NAA30, SMTN, ATP2B4, TPD52L1, NGB, GLI1, SMAD4, PRDM8, PFKFB3, DOCK11, G3BP1, NSMCE3, IFNLR1, CRK, PAFAH1B3, SOX13, SLC5A11, POPDC1, RASGEF1A, AVEN, ETV4, RPP38, EGFR, CCDC149, WDR48, DRC8, SEC22C, TRAK2, MBD2, LEAP2, RERE, USP47, OPRD1, RAB13, BOD1, RNF13, MRGPRF, TRIP10, DSP, POLR2H, SBSPON, PUM2, LARP7, TUT4, ITPKB, PLOD2, PTMA, LPAR1, PSMB6, BMAL1, RASSF3, RRAGC, ZDHHC2, ZNF397, SAMHD1, PAPSS2, TMEM14C, KRCC1, BCL2L1, HMGN5, TCF12, ARHGAP21, EP300, NCOA1, RNASE6, ZDHHC20, PHLDA1, ZEB2, USP30, PRELID3B, PIK3R3, DOCK5, SAMD1, ID4, CHD7, TAL1, SH3PXD2B, SRSF4, PHF6, IP6K2, GPC4, ACP7, SIN3A, AP5M1, IKBKB, NPB, AEBP1, FTSJ3, CPM, KCNK2, ZCCHC24, ATF1, ZCCHC14, TMOD3, TMEM213, SYTL1, PRRG4, SERHL2, IFI16, JPT2, WDR26, CUL3, WNT7A, GAREM1, SLC41A2, FAM171A1, CD58, SLC22A15, EPB41, TLK2, PROB1, SMAD2, ZKSCAN5, ZNF644, EDA2R, AFF2, MUC1, ST3GAL6, PSTPIP1, TFAP2C, NBPF10, RMC1, SAMD4A, ZFP82, FRAT1, INHBB, CLCA4, PCDHB7, PSMD5, ARF6, RFX5, KIAA0232, ITPRIPL1, CMTM6, LATS2, YJU2, SPECC1, GAREM2, PGCKA1, ASXL2, CEP78, BPTF, STEAP1B, BRD3, NCAPD2, STX2, DHFR, DKC1, SMC1A, RGS19, HSDL1, RGS9BP, FOXF1, ARPC5, DCLRE1B, AMPD2, YES1, DTNA, ELMO3, PHACTR2, MSL2, DIAPH3, FKBPL, FBXO33, ZMYND8, ASPM, IZUMO1, NIM1K, CDK8, CDV3, KPNA3, SLC35E1, UIMC1, CHD4, KLHL24, FAM117B, DNAAF2, KEAP1, KIF1B, CEBPB, IGF1R, HTR1E, URI1, SUMO3, TFEC, FANCE, LSS, ABTB2, PLCXD3, SEMA3A, PIM3, FAM89A, PIK3CA, BRD10, LRRN2, SLFN11, NEK7, PTMS, ZBTB44, RAP2B, DIXDC1, FBXO5, GUCY1A1, BMP2K, PPM1B, CDKN1C, TOB1, FAM13A, INPP1, ZMYND11, GMEB1, RNF144A, MAPKAPK2, HGF, TEAD1, TAF3, KLHL13, N4BP1, SERTAD3, MDGA1, FURIN, SMIM3, ITPRIP, ZDHHC7, HES7, TRMT2B, AMER2, HVCN1, TCF20, PTRHD1, TGIF1, HIPK2, SOS1, SIRPB2, SOWAHC, CDC73, NT5DC2, TGFBI, CASP6, CCDC74A, ZNF143, NEB, WHAMM, MGAT4A, GMPR, GTF2IRD2, PAOX, ZNF431, CHD9, RBM17, ADAMTS2, FIRRM, SORT1, C18orf54, LRIG2, METTL4, SMG8, ORAI2, GPER1, GRK4, PIEZO2, PCDH10, HPR, PEX2, KLHL2, PDS5A, HEATR5A, ZNF292, PLCXD2, SEMA3D, CCP110, CFAP90, SAV1, ZNF174, PFKFB2, MEGF9, HSD11B2, ROM1, PDCL, MAML3, DDX52, RAPGEF2, TRIM44, PADI2, GOLPH3, CHGA, RTRAF, SLC25A30, DCLRE1A, SPACA6, C12orf75, NOG, CD84, CYFIP1, AKR1B1, ING2, RBL1, DCN, MAT2A, HSD17B7, PTGS1, PAIP1, CEBPG, LOC102724200, KCTD3, DESI2, LILRA2, SNCAIP, TLE4, TEKT2, OSBPL2, ZSWIM1, MSRB3, KIAA0930, PPP1R1A, HARBI1, CNOT11, ETF1, FBXL7, PPM1G, SUMO4, INSIG1, MEX3A, LIN9, XPOT, ANGPT2, CLIP1, FAM181B, PCMTD1, STK38, MYO1E, KANSL1, UAP1, ALOX15B, SGCB, DYRK3, ZC3H14, APPBP2, TFIP11, MAP6D1, MRPL34, UBR7, UBAP1, SERTAD4, PCNX4, KANK2, SKI, NFIB, CPPED1, ARHGEF6, SKIL, DUSP1, ZNF765, SYTL4, SWAP70, TF, KTN1, H2AZ2, RUFY1, ASPHD2, DENND5B, COPA, CYTL1, GLTP, ANGPT1, SRRD, ZNF230, TMEM263, DIAPH1, ARHGEF40, TMEM62, ODAD1, CNOT6, CKAP2, HPSE2, BTN3A2, HS2ST1, PPP3CC, NCOA5, DIPK1A, NRDE2, S1PR3, CARD6, RICTOR, IRF2BP2, PEPD, ARHGAP17, TINCR, ELK3, POLA1, CNFN, ANTXR2, CASC3, IDE, ARHGEF17, CREBL2, NEDD4, P3H2, TTLL5, CHD1, C8orf58, SLC6A4, PALB2, GON7, DIP2B, PRDM6, LYSET, PTBP2, WNK4, EGLN1, SWT1, TGFB3, MAPK1, RHOG, MAML2, MAX, NCK2, SSTR2, HAUS3, HSPB7, TLR2, LDLRAD3, CCNJL, LRR1, ZNF850, SLC7A1, JADE2, TRIM8, SLC1A5, FOXC2, WDR62, KDSR, CDK2AP1, FUT9, LIX1L, PSD4, B4GALT4, KPNA2, USP12, HIF3A, CAPN7, TBC1D8B, POGK, CHPT1, ST6GALNAC3, KCTD11, COX20, SRGAP1, PAG1, YIPF4, ZNF592, HAUS6, RBPJ, LARP6, KCTD16, GLI2, TGFBR1, GOLM2, MYH3, PLEKHA1, DDR2, SZRD1, AMD1, GNE, MYL12A, SCO1, SMC3, MAP3K3, GTF3C4, HDGF, ZBTB34, THOC6, ZC3H12C, MAFF, ARID4B, PCGF1, ABI3BP, DRAM1, GTF3A, GALNT7, APIP, IFFO2, JAM2, RAB28, DBI, NCKAP5, SEPTIN8, SIGLEC11, TOPBP1, XKR8, KAT6A, SLC41A1, CD2AP, TGFB1I1, ACVR1, CDYL2, TBX15, HIGD1B, TP53RK, FYN, C19orf81, ZSCAN16, GPS2, IP6K3, DPH3, ARHGEF10L, NSRP1, ITGA10, SGCD, ATRX, DNAJC21, ADORA3, IFIT2, MAPK7, ITPRID2, NCF4, ZNF571, CDK19, WAPL, ZBTB2, PPP4R3B, SPART, SYNC, MLF2, EPC2, WDR76, ZIC2, NDE1, UBR5, MYCN, MXI1, FADD, SSU72, NR2F2, TIFA, CENPO, ERMN, FABP7, UXT, CDKN2C, DEDD, ISLR2, WSCD1, SHLD2, RBP7, DDX46, WDFY3, SLC25A18, WTAP, FKBP5, CNOT8, SLC18B1, RPAP3, FBXO2, C1QTNF5, MLANA, SCN7A, TBC1D1, TAF4, DUSP14, CKS1B, FNBP1L, GNRH1, CYTH1, UBA2, YBX1, ZNF768, SLC38A2, QTMAN, N4BP2, EPC1, NCOA6, DHRS13, HIPK1, CLEC4E, COBL, ATP1B3, PDS5B, TTI2, CAVIN1, DHCR7, KCNN3, PXYLP1, AFG2A, CD34, MTHFD2L, CSRP1, CISD2, PAK2, ARHGAP11A, TMEM170B, MED13L, USP42, PKP1, TAF8, FASTKD5, POLG, SNX6, ACBD5, ZNF521, VPS26A, DENND11, TWF1, SPAST, MCMBP, ADNP, PRKG1, ZC3H10, LHFPL2, CDA, ZNF639, TFDP2, SOAT1, SYNJ2BP, MTMR2, USP31, SLC4A11, LACTB2, POU3F2, TXNDC11, BARD1, SEMA7A, SLC44A1, CREBRF, LBR, BCL2, C4B, CRY1, SAMD11, FNIP2, MTSS2, MED12, PHF23, ATP6V1E2, HEBP2, TCF7L1, SPMIP4, COX17, MACROD1, RUNX3, KIAA1958, ASCL1, INKA2, VIT, NFKBIA, RNF130, S100PBP, ARFGEF2, TGIF2, SPRTN, FAM241A, NUPR1, PLEK, NTAN1, NACC2, C1orf21, ZNRF2, TAPT1, JUND, CDH23, GALNT6, ADAMTSL5, KMT2E, PCGF2, QPRT, SDHAF2, AGFG2, ARSL, AHCTF1, ARHGAP35, TOR1AIP1, TNS3, ASXL1, ZBTB40, EMP3, BHLHE41, ZSWIM7, DCUN1D2, THAP11, PLPP2, SNX25, MITF, ACER3, PPIL6, RC3H2, FRAT2, TRAPPC3, PARVA, PRKD1, CARD11, PHF21A, CMPK1, SLMAP, OSBPL11, TBC1D15, APLN, EEF2K, SHISA3, TCHH, FOXO1, BIRC3, PHAX, PPFIBP2, POU6F1, CHST14, MAPRE1, MAP7D3, TNKS2, UPB1, NHEJ1, GXYLT2, KCNS3, VGLL3, C2orf68, GGA2, ANKRD40, RCC1, SESN3, KCNC1, CBL, ISYNA1, CYYR1, PXDC1, PDZRN3, CNTF, CTDSPL, USP7, TMEM120A, MTFP1, GNPNAT1, HYI, SMARCE1, SYS1, CHEK2, ADIPOR2, ENPP1, CDR2L, SUN2, KCND3, PSD2, KNOP1, PHF19, PCDH18, USP28, AFF4, PBX3, PRR19, SELENOP, ZNF318, SET, SOCS6, NAA16, CCNG2, LSM14A, DOK3, KCNK12, PHF13, ARID5B, FOXO6, ZBTB5, VPS72, MEX3C, MTIF3, ZNF689, CNNM1, PEAK1, EIF2AK3, PPM1D, WNK1, PPP4R2, GAS2L3, PHETA2, RBM47, RAP1A, RBM4, EIF2B2, EFCAB10, DDIT4L, METTL16, BRPF3, F10, COG2, RREB1, GAB1, TMC7, SLC6A9, MED17, ARMC3, STARD7, ZNF566, NCOA4, SLTM, ARHGEF5, SEL1L3, AXIN1, CDK6, ZNF792, KBTBD2, H1-0, PNPLA6, DCAF1, SPIRE1, CEP104, LOXL1, PBRM1, JUP, NFIL3, RBBP8, ST7, IFIT5, SEMA4G, CMTM3, SH3GL3, SEPHS1, PINLYP, ZFAND4, H3C6, NCK1, PTPN21, ARHGAP42, APOD, SLC45A3, PRKX, FLOT1, RNF39, NSL1, ZDHHC22, LPIN2, TDRD7, SMAD5, CAVIN4, BLM, AQR, SMARCA1, GRAMD2B, MED13, VPS13D, GALNT1, ARRB1, CAB39L, SOWAHA, BAZ1B, CORO1C, TBC1D5, NAGLU, RAB8A, DHX40, IRAK1, WWP1, FOXN3, PLD5, RHOU, YOD1, MAPKBP1, NFYA, HINT3, PPP2R1B, FAM220A, SENP2, DNAJC28, MALT1, ZNF688, RNF220, FLT1, CHST6, ZNF33B, CCDC85C, PRCP, CAMSAP2, PICALM, SSC5D, NCAPD3, ZC3H12B, MRPS15, NUP160, CCNI2, RASGRP3, INPPL1, CYB5R2, NINJ1, ASCC1, SLC35B2, BOLA2, STEAP3, EMSY, FAM181A, ITSN1, DENND10, PPP4R3A, SALL1, BMPR1A, CENPN, USP24, PRIM2, HACD2, MINDY2, CYB5R4, ETV3, SACS, RPRM, GNAQ, ITGB8, NUBP1, DAXX, ILK, TMEM64, AQP5, PLEKHA2, GLB1, FAABTP, WWTR1, RIN2, MRPL48, EPHA7, UHRF1, RP2, SIPA1, ATP8B2, DEK, FRMPD1, VASH2, PTCH1, TRIM56, SLAIN1, TTL, SIRPA, ZNF654, C17orf75, PPP1R21, ARAP1, SPAG1, SMAGP, H2BC5, TMCC3, FAM107A, ZRANB1, DNAJC12, KLHDC2, GTF2IRD2B, LRRC42, RSF1, TEX10, BMI1, ELL3, VCAN, TCEA3, RPL36AL, ODAD3, CERS4, PIK3C2B, ARHGAP5, TOPORS, WBP1L, IMP3, PMF1, RFLNB, DPYSL3, CCDC127, SETD3, RASSF2, KCNQ1, SETD2, ZBTB14, SOS2, IFT140, SH3GLB1, LAMP2, MBIP, ANKRD45, SLC52A3, C8orf88, NXPE3, WEE1, DNMT1, KCNMB3, RASL10B, ZNF300, PALS1, RGMB, PDGFRB, NPY1R, LRIT2, SLC30A4, IQGAP1, ENAH, VSTM4, SPOPL, PRRG1, SPG21, KDM3B, S1PR5, ZNF217, MTO1, RPL14, NABP2, RASSF8, RBPMS2, ZNF322, SCX, NUDT5, ZNF518B, MED11, ZNF358, ARFIP1, SEMA3C, MAP4K5, SLC5A3, HEBP1, WNT5A, GOLPH3L, RALBP1, PROX1, ADAMTSL3, RDX, TM4SF18, HNRNPF, ARMCX6, DLC1, TCF15, SFRP1, MORC3, NFIC, CDCP1, HDAC2, DKK3, NPC2, SIRT1, NEXN, ZNF488, SLC36A4, MVB12A, ANKRD9, ZC3H6, GIPR, STK17A, TDP2, FRMD4B, ZNF467, RRP1B, TNFAIP8, PIGM, ARHGAP29, LENG1, ABHD6, FMO5, ZNF608, UBE2J1, PTPN4, B3GAT2, ZNF106, RMND5A, TMEM184B, MFF, B3GLCT, MDM2, DSTYK, PTPRU, TWSG1, RBM7, LGR5, KPNA4, GOLGA5, SH2D1B, RALGPS1, HIPK3, SERGEF, KIF5A, LCORL, PFKP, IPO8, EMC6, CDK18, CRTAP, MAMDC2, HAVCR2, EFHD1, DZIP1L, MEGF10, MIER3, TSPAN3, FIZ1, PCOLCE, SYNM, PDE11A, C1QTNF3, SYK, ELF1, PRUNE1, PTPRT, RAD21, NPEPPS, CHDH, FBXO22, NPC1, ADCY9, NUDT3, TCF19, TREM2, RNF168, NANP, ZNF264, CC2D1B, ENOX2, CRB2, MAP4K4, KIF5C, ADAT3, UFD1, LYSMD3, ZBED1, C1GALT1C1, HMBOX1, STARD13, SYNCRIP, WWOX, SPAG9, DNAJC13, BCL6, RASA4, TRDN, POFUT4, NR2E1, DAB2IP, CENPB, CASP8, RELA, DHX15, KPTN, SASS6, MOB1B, KLK6, GIGYF2, STIM2, PLPP1, ARL5A, DSE, VEZF1, PPP4R1, ROCK1, RAB33A, MTMR10, RABEP1, AEBP2, RAB9A, ICMT, CARMIL1, ZSCAN2, KCNJ8, RAPGEF6, C17orf67, SASH3, FAM229A, RPAP2, AGAP1, HNRNPH3, CTTNBP2, AMFR, ID3, JAK2, QDPR, TRIR, KLHL4, KBTBD4, PLCE1, ZNF652, SIRAL1, GALNT8, CKLF, PIGP, ITGA11, MED21, HIVEP3, ADCYAP1R1, AP1G1, STAG2, STXBP4, HPS4, GABPA, MMRN2, LCAT, RFTN2, GNG12, SNRNP35, CWC25, PSAT1, FOXO4, LRCH3, SPR, AKAP7, SLC35F2, ITIH5, SLA, SNX7, GOLGA4, PURG, SLC7A2, SGCE, RWDD1, CATSPERH, CDH26, COL5A3, TNS1, RBM6, APBB2, SERTAD2, PHF3, CMBL, PEX5, TEAD2, SFRP2, HOOK2, NR1D2, CXCL5, SNTB2, HTR1D, MSX1, CTF1, PTGES, CIC, MTRR, ZNF620, RFFL, PPTC7, PCBP2, RBM48, ARHGAP31, CNST, BTBD7, PRKAR2A, ZNF430, SASH1, DTYMK, FZD8, LRRC1, GJC1, DNA2, EFHC2, ZNF8, LCP2, SAMD9, SPATA13, ARHGAP18, CCDC47, PIK3CD, LRRN3, TSC22D2, AK4, PHF10, ZNF568, SESN1, IL17RB, ITPRIPL2, FAM8A1, TNIP2, PTP4A2, WDR33, PCDHB4, CLMN, IVNS1ABP, ANAPC16, EBF4, TMEM165, RASEF, PHLPP1, SCD, ZNF41, MFSD11, OXSR1, RSPO3, ATP11C, FZD9, PPFIA1, ZNF845, SLC30A1, CHUK, ZHX3, ZBTB37, HMSD, ZBTB43, SALL2, MYO10, MIF4GD, FAM133B, CEP112, ZNF33A, FBXO32, PPP1R1C, PARD3B, TMEM245, ACSL1, NFKB1, ZSCAN29, SEPTIN10, PLK5, FCHSD2, RNF5, RNF139, TG, HOMER3, OTUD4, SCGN, CD59, RFX2, LCA5, PNPT1, KLHDC8A, CTNS, YIPF6, REEP3, DCLRE1C, HSD17B1, B3GALT5, PLA2G12A, PHF2, ITGB5, TMPO, ARL6IP6, TNFRSF10A, ZFP91, LRRC58, PARD3

Column: NIHMS2099510-supplement-4.xlsx-Correlation_AD_traits-Unnamed_12
Genes (90): SLC38A6, HM13, TLR2, AKIRIN2, NCF2, NRP1, CYP1B1, ZFYVE28, RIMS3, GNPDA1, PIK3R5, CCL5, SLC11A1, ASPH, TUT7, FCER1G, MMP9, TGFBI, SLCO2B1, CTSL, GLIS3, MSMO1, FN1, RAI14, RFX8, CREG1, MTSS1, HMOX1, ADAMDEC1, CITED4, MAP1S, ADGRE2, TTC39B, CTSD, S100A9, GSAP, BASP1, ANPEP, CYP51A1, NOTCH1, CCND1, ST6GAL1, OXR1, AP1S2, IVNS1ABP, FTH1, PINLYP, KCTD12, LRP12, PLAUR, NT5E, COL6A1, NEK10, IFNGR2, SLAMF8, ITGAX, TMTC1, LAPTM4A, MAFB, TMEM158, LACTB, CPM, CSF1R, MARCKSL1, HMGCR, FTL, MFSD12, SLC36A1, ARL4C, CTSB, ALOX5AP, CDKN1A, ABCC3, GLUL, MGST1, METRNL, ADAM9, NIBAN2, IFI30, CEBPB, MSR1, ITPRIPL2, RCAN1, TNIK, LACC1, NPL, QSOX1, SLC4A7, SLC20A1, SPP1

Column: NIHMS2099510-supplement-4.xlsx-Correlation_AD_traits-Unnamed_13
Genes (486): PA2G4, SMC1A, STIL, PCNT, GAMT, GINS1, CEP128, MKI67, LSM5, UBTF, FEN1, TIMM10, KIF2C, CENPQ, ASXL1, DRC8, TK1, SCLT1, PTBP1, SHCBP1, CENPW, SNRNP40, ENOSF1, MSH2, PRIM2, MYO19, SYK, DTYMK, QSER1, NUP50, SPC25, UBE2T, SNRPB, ARHGAP11A, RPA3, SMC6, TOPBP1, CDCA2, TMPO, CDK1, CEP295, SNRPA1, NUCB2, NUSAP1, RAD21, UCHL5, DUT, CBFB, TUBA1B, FBL, SSRP1, ITGB3BP, NIBAN1, MCM5, SPATS2L, TPRKB, NUP58, ANP32B, DIAPH3, ORC6, SUZ12, SUPT16H, STAG1, PAICS, SCMH1, SLC71A2, EXOSC8, KIAA1328, CENPF, MMS22L, IQGAP3, FANCA, ANLN, PHF19, S100PBP, WDHD1, DKC1, NUP98, SRRT, B3GALNT2, NUP133, RNF168, TMEM245, ZC3H18, NUP155, SFPQ, SKA2, TOP2A, MTCL2, CIT, PTTG1, NUDT1, MELK, NDC1, CCDC18, HAUS1, CNTRL, SIMC1, XRCC5, CSE1L, KHSRP, MSH5, HSP90AA1, SIVA1, CDKN3, CTPS1, UBAP2, IPO7, POLD3, NOP56, PRR11, MTHFD1L, ZNF93, RPL39L, ZDHHC12, HNRNPUL1, KNTC1, CEP57, NCAPG2, PSMG2, SRRM1, KIF2A, ATAD2, TTF2, HTATSF1, CTDSPL2, CKAP5, NSD2, CHD1, SF3A3, MND1, BRCA2, TUBA1C, TPX2, SF3B3, DCP2, RIF1, POLQ, CENPX, CDC20, NOP58, POLA1, COA1, MTHFD1, ZDHHC14, SNRPE, ST3GAL3, FAF1, TPR, DNMT1, FANCI, GLMN, EXO1, KPNA2, RRM1, PAK1, HMGB2, DDX39A, PKP4, NUCKS1, TYMS, KPNB1, EIF2AK2, PSMB9, HMGN2, TRIM59, RECQL, CDKAL1, HPRT1, ARL6IP1, ZNF678, C1orf21, ARHGAP15, NASP, NAP1L4, SGO1, RFWD3, CMSS1, NUF2, CLSPN, ORC3, RB1, TBC1D15, SMCHD1, SRSF2, NUP62, SGO2, PPIH, VRK1, KIF22, SMC4, RAD51C, AFG2A, HSD17B11, PRC1, ODC1, TMEM160, KIF18B, SMC5, SLBP, IKBIP, NUMA1, FBXO5, SASS6, CTCF, SAE1, PDS5B, DDX46, SRSF1, PMAIP1, NUP107, EXO5, POLD2, RCC2, CMC2, CARHSP1, TCP1, NHSL1, ATL3, AHCTF1, TTK, MTR, DHX15, TUBB4B, BAZ1B, CENPK, UPF3B, UBA2, MZT2B, MRE11, CHEK1, CDK14, VKORC1L1, TUBB6, NCAPD3, SCAPER, DHX9, RAD51B, CHAF1A, CKS2, CCDC14, CDCA8, HMGB1, CRIP1, POLE2, CENPC, ALYREF, MAP3K20, KLHL42, RBL1, MYBL2, CALN1, NUP160, HADH, HMGXB4, CNTLN, AURKA, HNRNPH1, SLC16A1, HELLS, AKT3, KNL1, MCM4, EIF4EBP1, BARD1, CCND3, PTMA, RMI1, IDH2, NUP54, HNRNPA0, LSM2, PLP2, ABHD3, SLC2A9, BRI3BP, CDK5RAP2, CIP2A, FAM111A, TACC3, ERGIC2, UQCC2, BIRC5, RFC4, DIAPH1, C1orf35, ARHGAP11B, CGAS, CERS6, FUBP1, NFATC2IP, LIN9, BLM, RFC3, CCSAP, UHRF2, HMGN1, MAD2L1, CBX3, IQCB1, TUBGCP3, LSM4, RANBP1, SLC2A4RG, LSM3, IPO9, TFDP1, RAN, MDM2, FANCD2, GMPS, ACTL6A, FADS1, USP37, SEPTIN11, SNRPD1, USP1, PCLAF, WDR76, PRPF4, NDC80, MCM7, C21orf58, HP1BP3, MIS18BP1, HNRNPD, CKS1B, NVL, INTS7, UCK2, AGPAT5, NFIC, CBX5, RPA2, HNRNPR, TMX1, CNOT10, RBM17, RAB27A, GEN1, NETO2, MAST2, KIFC1, PARPBP, CENPU, NDUFAF6, PBK, MAGI3, PSMC3, CAND1, CEP57L1, KIF14, CACYBP, SRSF7, PARP1, SNRNP25, BRD7, MCM3, COMMD4, RALY, BUB3, LIN54, CEP192, CNN2, BTG3, VDAC3, WRN, DTL, PHTF2, TTLL5, ANP32E, JPT1, PPM1G, ASH2L, MTHFD2, PRKDC, ARMC1, ILF2, ZWINT, IER3IP1, GTSE1, NCAPH, RTTN, SLC1A5, KMT5A, RBBP4, XPO1, RNASEH2B, TRIM28, PGP, CDK4, BUB1B, TPGS2, SPDL1, HNRNPAB, RRM2, GSTCD, ILF3, CEP152, DEK, DBF4, HNRNPF, ZNF83, HACD3, SUGP2, KIF15, NUP205, GGH, MPHOSPH9, HMMR, IRAK3, HNRNPA3, MAZ, SRPK1, NCAPG, SMC2, RBBP7, NNT, GGCT, MFAP1, WWOX, XRCC6, ASF1B, MRPL37, EBP, NUP210, HAT1, PSIP1, HNRNPA2B1, PTGES3, NUDT21, GPN3, LMNB1, RFC1, SLC16A7, ASPM, ABCB10, YWHAH, SRSF3, HAUS6, DHFR, BRCA1, CKAP2, ESCO2, G2E3, RBMX, EPB41L2, CBX1, CENPE, GNB4, POLE3, REV1, CASP8AP2, TAF15, FUS, EZH2, ZNF684, KIF4A, NUCLEOLIN, TM7SF3, EZR, DNAJC9, TUBB, SRSF10, TCERG1, HNRNPA1, BRIP1, CCNA2, NIN, SCCPDH, ATAD5, LBR, UBE2S, BCL2, RTN3, STMN1, CENPP, KIF20B, CDKN2C, KIF11, BUB1, MZT1, SMC3, DESI2, RAB8A, CEP78

Column: NIHMS2099510-supplement-4.xlsx-Correlation_AD_traits-Unnamed_14
Genes (131): PRKN, LGALS3, MINDY2, IRAK3, TMEM117, UTY, MBD5, SAMD4A, PIK3R1, ARID1B, RCBTB2, IPCEF1, CAMK2D, PCSK6, GLCCI1, PIP4K2A, MEF2A, MLLT10, ANKRD44, ZNF521, RFX7, ZMYM2, RUNX1, ST3GAL1, ARMH3, ADCY8, APOC1, ARID5B, PNRC1, FAR2, SFMBT2, DGKH, LRBA, PLXDC2, SLC8A1, TCF12, FOXN3, MAP3K5, IFI6, FOXP2, NCOA2, SHOX2, ZBTB20, PCMTD1, ADK, BCAS3, MYO6, DNAJC1, BICRAL, EPC1, GPC5, MICU1, NR3C1, NLK, DPYSL2, PLEKHA2, RICTOR, TLE4, KDM5B, SP110, MAML3, UST, NRGN, PTK2B, SLC39A10, RASSF3, RNF217, MS4A7, LRMDA, ZBTB46, FBXL20, SUPT3H, KMT5B, ERV3-1, NCOA7, RABGAP1L, SUMF1, STARD13, PRDM1, RASA1, MEF2C, RASAL2, GNAQ, FYB1, CELF2, RSRP1, CHRM3, RUBCNL, APOE, CBLB, VWA8, SSBP2, JMJD1C, LPAR6, HDAC9, DENND1B, SENP6, ACYP2, BMPR2, WDR27, NCK2, IGF2BP2, CUX1, TENT5A, CPEB2, CCNY, ARHGAP15, CADM1, PPM1L, EPS8, CD52, PTPRK, ADGRL2, PARP8, RECK, ADAM10, SATB2, TSC22D1, SESN1, RUNX2, ADGRL3, ARID2, PAN3, ZMYND8, REEP3, ELL2, MBNL1, ADCY9, FCHSD2, UBE2H, SMYD3

Column: NIHMS2099510-supplement-4.xlsx-Correlation_AD_traits-Unnamed_15
Genes (72): CCDC167, DPH3, POLR2I, SH3BGRL3, MRPL52, NDUFA6, FTL, RPL36, UQCR10, NOP10, A1BG, VEGFB, CSTA, COX17, EMC6, RPS21, CSTB, UBL5, MRPL41, RPL12, PCBD1, LAGE3, RPL36A, RPS26, RPS12, RPLP2, COA8, FAM162A, RPL35A, TIMM17B, NDUFB2, ISOC2, RPL39, UQCRQ, FTH1, MTLN, ATP5F1E, ATP5ME, ATP5MF, UQCR11, TMSB10, LSM10, RPS28, ELOB, NDUFA3, COX6B1, CISD3, POLR2L, RPL22L1, TIMM8B, TUSC2, ATOX1, SNRPD2, DEF8, ZNF593, RPS8, MIEN1, SEC61G, S100A11, RPS13, ROMO1, ATP5PD, TOMM5, RWDD1, BOLA3, RPL22, EIF2S2, MRPL36, TRAPPC1, NME4, MIF, HRAS

Column: NIHMS2099510-supplement-4.xlsx-Correlation_AD_traits-Unnamed_16
Genes (116): MAPKAPK3, CPD, CTSC, PLP2, HOPX, MINDY2, TIMP1, PARM1, FNDC3A, NOTCH2, DPF3, RFX7, PPFIBP1, CNR1, SAMD4A, DAAM1, TEX9, ARHGAP6, ZBTB1, GLCCI1, CDK14, ADAM10, LY96, TXNIP, SEPTIN11, PIK3CG, LRRC8C, RFTN1, SRP14, ARPC5L, TMEM70, CNOT2, GALNT1, CD53, ENAH, SORT1, NOAZFP, CD81, RGS1, TFEB, MGAT5, PRAG1, PDGFA, ITGB7, HAVCR2, CALN1, NREP, TCF4, CD74, HDAC9, SLA, MRPS6, TUT7, CCND1, DOCK5, ALOX5AP, RYBP, GPC5, RUBCNL, RBPJ, OSBPL3, GCNT1, ZFP69, EMB, FMNL1, COL6A1, AEBP2, EVL, LDLRAD4, EMC3, TMEM158, PRKN, RAB29, ADCY8, KCNK6, ITGAM, FMNL2, PTPN14, MOB3A, UTRN, CYSLTR1, TMEM184C, TRIM2, LRP8, SOX4, A2M, SLFN5, PLAGL1, MEF2C, MAF, SPN, SETD7, PINLYP, ADAM17, CD52, PDE4D, BTG1, PPP3CC, SYNJ2, RNF149, CCL5, SLC5A3, NICOL1, ARHGAP25, SLC20A1, TMEM131, MEIS2, FAM3C, C1orf122, STRBP, AP1B1, UCP2, ITM2C, TIAM2, ARL4C, BICD1

Column: NIHMS2099510-supplement-4.xlsx-Correlation_AD_traits-Unnamed_17
Genes (244): TFB2M, BCL2L1, CINP, GGPS1, ZNF410, FBXO22, MRPL38, DEF8, CCDC90B, PGRMC1, ZNF787, WBP2, PRPS2, DEMA1, SHMT2, GID8, SNAPC5, SPTY2D1, POP4, SLC9A1, UEVLD, ATG4B, CNOT11, ZNF562, PISD, KYAT3, FPGS, TSLIG3A, OXLD1, TMEM161B, COA5, ZNF655, CDC37L1, SLC52A2, USP39, ALG3, RCC1L, UNC50, MED21, CCZ1B, IMP4, BET1, QTGAL, COPG1, RBM10, SLC35B1, PSMD6, PSMG3, NCBP1, CDK5RAP3, MRPS22, HIGD1A, TIA1, ICE2, OGFOD1, NOL11, LAMTOR3, VCF1, ADSL, NMNAT1, BOP1, MAK16, PMPCB, OXSR1, ZNHIT6, PMF1, GET3, EXOSC4, STYX, THAP12, PNO1, WDR46, NOC2L, VPS26B, CASC3, SLC66A2, POLR2H, ARHGEF1, BLZF1, CHMP2B, AKT1, MRPL50, CHCHD5, TXNDC11, UTP3, CNOT8, MORC2, BTAF1, NAMPT, PPP4R1, NELFCD, DNAJC19, FASN, RAB9A, AMMECR1, CCDC124, RIDA, TYMP, HCFC1, COQ4, MTX2, SCLY, ELK4, WDR5, MRPL22, RNF220, QDPR, FEM1B, GSS, RBBP5, POLR1A, INPPL1, BICD2, SMIM12, CPSF7, PYM1, CHKB, RNPEPL1, MTERF4, LINGO1, GYG1, SLC67A1, GPAT4, PTRH2, GPANK1, NOSIP, CDK2AP1, NTMT1, U2AF2, TRABD, GCN1, MTG2, CDK11B, GOLGA5, DHDDS, SOCS4, BOLA2, ARK2N, PRKACA, TAP2, TMEM106B, SRSF6, GMEB1, ABHD8, MTMR9, TARS2, SLC35H1, SAV1, ARV1, TAF9, LETMD1, POLR2D, CSGALNACT2, KIAA1143, UBA5, POLR3K, JKAMP, TFAM, MAEA, TXNDC9, MBD3, GUCD1, DUSP7, IRF3, ERG28, TOR3A, ECH1, GOLT1B, NDUFAF4, TMEM138, CC2D1B, NCOA4, FLAD1, DPH3, NABP2, SLC7A1, AK1, PPP1R15B, MCUR1, PIP5K1C, PPP5C, KIAA2013, ARL2, EIF4A3, GMFB, CEP164, CAPN1, TOR1A, BMS1, DGCR6L, TEX10, ACAA1, HUS1, FDX1, EHBP1L1, HDHD2, RAD51C, AGPAT1, GIT1, HMGCL, HDHD5, TMED8, SC5D, AP2A1, MAP3K11, TOPORS, PAGR1, FBXW2, TBC1D22B, C5orf15, YARS2, UTP14A, GORASP2, GMIP, CIAPIN1, UMPS, POLDIP2, ERCC8, PDCD11, ARL16, PRPF31, SLC25A32, IFT81, SLC25A12, GLE1, HGS, NECAP2, TRIAP1, C6orf120, DAXX, TNIP1, SEH1L, TIMM9, TSN, PPP1R15A, NOM1, MFN2, TFE3, ATAD1, ZNF480, MTMR2, ZNF84, NUP205, BCKDHA
